Paper: PMC5390115 (part 8 of 38)
Source: Rummagene, which extracts columns of genes from supplementary tables. Genes are given as human symbols even where the study used another organism, and not in the table's order.

Column: mmc7.xlsx-DE_Lists-Unnamed_24
Genes (689): AAMP, ABAT, ABCA7, ABCC1, ABCC3, ABCC4, ABCG2, ABHD12, ABLIM3, ABRAXAS1, ABTB1, ACAD11, ACADVL, ACKR3, ACP5, ACSF2, ACTR1B, ACVR1B, ACYP1, ADA2, ADAMTS1, ADAMTS18, ADCY9, ADGRG6, ADIRF, ADSS2, AEBP1, AGPAT1, AHCYL2, AIG1, AKAP5, AKR1C3, ALCAM, ALDH18A1, ALDH1A1, ALDH1A2, ALDH2, ALDH6A1, AMPD2, ANK1, ANKRD33B, ANPEP, ANXA11, AOX1, AP1B1, AP2A1, AP2A2, AP5S1, APCDD1, APOLD1, APOOL, AQP3, ARFGAP3, ARFGEF2, ARHGAP10, ARHGAP20, ARL4A, ARL4D, ARL6IP1, ARMCX2, ARNT, ARRDC2, ASMTL, ASRGL1, ASS1, ATP2A3, ATP2B1, ATP8A1, ATRAID, ATRIP, AXL, B3GALT4, B4GALT6, BACC1, BARD1, BBS2, BBS9, BGN, BICRA, BMP6, BMPER, BMX, BNC2, BNIP1, BNIPL, BRPF3, C10orf88, C11orf96, C17orf58, C2CD2, CA11, CA4, CACFD1, CADM4, CALHM2, CAMK2D, CAMTA2, CAPZA2, CARD10, CASP4, CAT, CAVIN2, CCDC28A, CCDC68, CCM2L, CCNE2, CCNG2, CCNI, CCNJ, CD151, CD274, CD302, CD36, CD59, CDC25B, CDH11, CDH2, CDKN1B, CEMIP, CENPV, CEP126, CEP290, CEP57, CGNL1, CHPF2, CHST2, CLDN15, CLEC10A, CLEC14A, CLIP3, CLSTN3, CLU, CMIP, CMKLR1, CNNM2, CNTNAP3B, COL3A1, COL6A1, COL8A2, COQ6, CPD, CPQ, CRBN, CROT, CRTAC1, CTNNAL1, CTSC, CTSF, CTSO, CUBN, CUL7, CUL9, CYP1A1, DAB2IP, DAP, DBNDD2, DCLRE1A, DCTN4, DDIT4, DDX50, DDX60L, DIAPH1, DLG1, DLG4, DMD, DMWD, DNAJC21, DNASE1L1, DPYD, DUSP1, DUSP6, DYM, DYNC1I1, DYNLT3, E2F8, ECI2, ECPAS, EDNRB, EEA1, EFEMP1, EFNA1, EFNA5, EGFR, EGR1, EIF3G, ELN, EMC1, EMC2, EMP2, EMP3, ENSA, ENTPD1, EOLA1, EPB41L3, EPB41L5, EPS8, ERAP1, ERCC5, ERMAP, ERMP1, ERRFI1, ESD, ETFB, EVC, EXOC4, FAM114A1, FAM162B, FAM185A, FAM229B, FAM3D, FAN1, FBN1, FBXO17, FBXO4, FCGRT, FGFR3, FILIP1L, FKBP10, FKBP9, FLII, FLRT3, FNDC3B, FOS, FOSB, FOXP1, FOXRED1, FPGT-TNNI3K, FRMD5, FRS3, FSTL1, FXR1, G0S2, GALNT2, GANAB, GATA6, GCLC, GDF3, GDPD5, GGA3, GGACT, GID8, GIMAP1, GIMAP2, GINM1, GJA4, GJA5, GKAP1, GLB1, GLIS3, GMPR, GMPS, GNAI1, GNB5, GPR37, GPR75-ASB3, GPRASP2, GPRC5A, GPSM3, GPX3, GSAP, GTF2H2C, GTF3C3, GUCY1B1, H1-0, H2AJ, HACL2, HAPLN3, HAUS4, HDAC11, HDGFL2, HDLBP, HGF, HHEX, HIBADH, HIF3A, HINT3, HOXA5, HOXA6, HOXC6, HOXC9, HPSE, HSD17B11, HSD17B4, HSF2, HSPA2, HSPA5, HTR1D, HVCN1, HYI, ICAM2, IER5L, IFITM1, IFITM3, IFT140, IFT80, IGF2, IGFBP4, IL18R1, IL1R1, IL33, IL33R, INPP5K, INSR, IQSEC1, IRF2BP2, ISG20, ITGA1, ITGB4, ITPR2, JUN, JUND, KANK3, KCNAB1, KCTD12, KDELR1, KDM4C, KIF13B, KLF4, KLHL3, KLRD1, KPNB1, KRT19, LAMB3, LDB2, LHPP, LMF2, LPIN2, LRATD2, LRP5, LRRC1, LRRC37A, LTA4H, LTBP4, LYST, LYVE1, MACROD1, MAGED2, MAGED4B, MAGI2, MAOA, MAP2K5, MAPK8IP1, MATN2, MBNL2, MCEE, MCTP1, MED9, METTL23, MFAP2, MFF, MIB2, MICAL1, MIEF2, MIF4GD, MINDY1, MKNK2, MMRN1, MMRN2, MN1, MOGS, MPP1, MPZL2, MRAP2, MRC2, MRPL22, MRPL54, MRPS22, MS4A6A, MTA1, MTHFD2, MTIF3, MTMR2, MTUS1, MVB12A, MXD4, MXI1, MYRIP, MYZAP, NAGA, NAP1L2, NCKAP5, NCOA7, NDRG4, NDUFV1, NEDD4, NEGR1, NET1, NFKBIA, NFYC, NKIRAS1, NOA1, NOB1, NOVA1, NPEPPS, NPIPB3, NPR1, NR1H3, NR2F1, NR2F2, NRDC, NRG3, NRN1, NSMCE1, NT5DC3, NTAN1, NUCB2, NUDT12, NUDT16, NXN, NYNRIN, OAZ2, OSBP2, OSBPL5, OSMR, P3H3, PAK4, PALM, PAPSS2, PAQR8, PARM1, PCBP1, PCBP2, PCDH7, PCDHGA7, PCMTD1, PCTP, PDCD4, PDE10A, PDE1C, PDIA3, PDIA5, PDK4, PDXDC1, PEAR1, PELI1, PELI3, PEX1, PGAP3, PGGHG, PHACTR2, PHF20, PI16, PIAS3, PIEZO2, PIGK, PIGS, PIK3C2B, PIM1, PIR, PKHD1L1, PLAC9, PLAGL1, PLCB4, PLCG2, PLD1, PLD2, PLEKHG3, PLOD1, PLOD2, PLPPR2, PLSCR4, PMP22, POC1B-GALNT4, POLR3A, PPIB, PPIC, PPL, PPP3CA, PREPL, PRICKLE1, PRICKLE4, PRKAA2, PRKACB, PRKAG1, PRKAR1B, PRRT3, PRSS12, PRSS23, PRUNE2, PRXL2A, PSIP1, PTGER4, PTGS1, PTHLH, PTPN12, PTPRB, PTPRF, PTPRH, PXMP2, PXN, QTRT1, RAB27A, RAB34, RAB40C, RAB6B, RABAC1, RABGGTB, RAPGEF5, RARB, RASIP1, RASSF9, RBMS2, RBX1, RCN3, RGPD5, RHOT1, RHOU, RINT1, RMDN2, RNASE1, RNASE4, ROGDI, ROR1, RPL23A, RPS6KA6, RRAS, RRP1B, RTL5, RUNX1T1, RUSC1, RXRB, S1PR1, SAMD12, SART1, SCARA3, SCARB2, SCN9A, SCPEP1, SCUBE1, SDC2, SDCBP, SEMA3D, SEMA6C, SEPTIN14, SERF1A, SERPINB1, SERPINB6, SERPINB9, SETBP1, SFRP1, SGMS2, SGSM2, SH2B1, SHISA5, SIGLEC10, SIL1, SIX4, SLC16A1, SLC1A1, SLC25A23, SLC25A42, SLC37A2, SLC38A10, SLC39A11, SLC39A4, SLC40A1, SLC45A3, SLC45A4, SLC48A1, SLC6A20, SLCO2A1, SMARCA1, SMPD1, SNCA, SND1, SNRNP25, SNRPA, SPARC, SPIB, SPIRE2, SPNS2, SPSB1, SPSB2, SQOR, SRGN, SRPK2, SRPX, SSBP2, SSTR1, ST6GALNAC3, ST6GALNAC6, ST8SIA6, STBD1, STC1, STIM1, STMN3, STON1, STT3A, SUCLG2, SUGT1, SULF1, SULT1E1, SUMF2, SUPT3H, SYNPO, TANC2, TBC1D10A, TBC1D8B, TCEA2, TCF15, TEK, TERF2IP, TFEB, TFPI, TGFBI, TGM2, THOC5, THSD7A, TIMM29, TIPARP, TLN2, TM9SF4, TMED3, TMED7-TICAM2, TMED9, TMEM106B, TMEM109, TMEM17, TMEM18, TMEM42, TMEM59, TMEM88, TMOD1, TMOD3, TMT1A, TMTC1, TNFRSF1A, TNFRSF1B, TNFSF10, TNFSF12-TNFSF13, TNFSF15, TNIK, TOR1AIP1, TRAM2, TRIM34, TRIM45, TRIM62, TRIQK, TRMT11, TRPC1, TSC22D3, TSHZ1, TSPAN7, TSPYL4, TTC39A, TTC7B, TTLL7, TUBA4A, TUBG2, TWSG1, TXNIP, UGGT1, UQCRC2, USP11, USP39, USP53, VARS2, VCAM1, VEGFA, VEGFC, VIM, VWF, WBP1, WDPCP, WDR19, WDR31, WDSUB1, WWOX, YAP1, YIF1A, YIPF2, YPEL5, ZC3H6, ZDBF2, ZDHHC2, ZFP36L1, ZIK1, ZMYM4, ZNF276, ZNF410, ZNF442, ZNF467, ZNF501, ZNF521, ZNF546, ZNF581, ZNG1F, ZSCAN16, ZSCAN31

Column: mmc7.xlsx-DE_Lists-Unnamed_26
Genes (396): ABCG1, ABLIM1, ACP5, ACSS1, ACTR3B, ADARB1, ADGRA2, AGPAT2, AGRN, AHNAK, AHNAK2, ALDH2, AMBRA1, ANKH, ANKRD42, APEX2, APOBEC3D, APOLD1, ARAP1, ARHGAP20, ARHGAP31, ARHGEF12, ARHGEF17, ARHGEF3, ARHGEF35, ARHGEF6, ARL4A, ARMCX1, ARRB1, ARSD, ASAH1, ASTN2, ATG2A, ATRX, BACC1, BACE1, BCR, BDH2, BEX3, BMF, BTG2, C1R, C6orf47, C8orf44-SGK3, CALHM2, CARD19, CBY1, CC2D1B, CCDC149, CCDC92, CCNG2, CCZ1B, CD200, CD276, CEACAM21, CEP126, CEP68, CES2, CHMP3, CHMP4B, CHPF2, CHSY1, CLCN7, CNOT12, CNPY2, CNPY4, CNTF, COL18A1, COL5A2, COQ8A, CPTP, CSNK1A1, CTNND1, CTSA, CTTNBP2NL, CXCL16, CYP1A1, CYTH2, DAB2IP, DAGLA, DAPK3, DBN1, DDIT4, DDIT4L, DEAF1, DENND10, DIXDC1, DNAJC7, DPY19L3, DRAXIN, DUSP5, DYNC1H1, DYRK1B, DYRK3, EEF2, EIF4B, ELK4, ELOVL5, ENTPD1, EPAS1, EPHB4, EPHX1, ERBIN, EVI5L, F2RL2, FABP4, FAM171B, FAM174B, FAM78A, FAT4, FBN1, FBN2, FBXL7, FBXW9, FCGRT, FGD1, FGF2, FHOD1, FKBP9, FLI1, FNBP1, FNIP2, FOS, FOXC1, FOXO3, FOXO4, FZD4, GAA, GASK1B, GCNT2, GIPC3, GJA4, GJA5, GLB1L, GLI3, GLMP, GNAS, GNS, GPC1, GPNMB, GPR137B, GRAMD1A, GRAMD1C, GRAMD4, GRN, GSK3B, GSTO1, HDAC5, HECTD3, HECW2, HEG1, HERC1, HERC2, HID1, HIF3A, HINT3, HLA-E, HMBOX1, HOMEZ, HSD17B14, HSPA2, HSPG2, HTRA3, IFI30, IGF1R, IGF2R, IL16, IL33, INSR, IQSEC2, IRAK2, IRF2BP2, IRF6, ITGA5, ITGB4, ITPR2, JAG1, JAG2, JPH3, JUP, KANK3, KAT6B, KATNAL2, KCNN3, KCTD17, KDM4C, KDM5B, KIF13B, KIF26A, KIF3C, KIFC2, KLF15, KLF4, KLHL5, KMT2A, KMT2C, LAMB3, LBH, LDB2, LFNG, LGALS9, LIMCH1, LIMS1, LMO2, LMTK1, LPAR6, LRIG1, LRP5, LRRC1, LRRC27, LRRC4, LRRC8A, LTA4H, LTBP1, LYVE1, MACF1, MANBA, MAP2, MECOM, MED13, MEDAG, MEIS2, MFGE8, MFSD1, MGAT4B, MGP, MICAL1, MIMS2, MKNK2, MMP14, MMP15, MPZL3, MRC2, MTURN, MYCL, MYH10, MYLK, MYO1D, MYRIP, NBR1, NDRG1, NFATC3, NFIA, NFIB, NOP53, NOTCH1, NPR1, NQO1, NR4A1, NRP2, NUDT9, NYNRIN, PACS2, PALM, PARM1, PBXIP1, PCGF3, PDE8A, PDGFD, PDK4, PECAM1, PEPD, PFDN4, PGAP1, PHF2, PHOSPHO2-KLHL23, PIK3R3, PINK1, PITPNC1, PLCG2, PLEKHG5, PLPP3, PLVAP, PLXNB1, PLXND1, PNPLA6, PORCN, PPARA, PPIAL4G, PPP1R12C, PRCP, PRRT3, PRXL2B, PTOV1, R3HDM4, RAB13, RAB31, RAB5B, RABGAP1, RALBP1, RALGAPA2, RAP1A, RAPGEF2, RASGRP3, RBM14-RBM4, RETREG3, RFTN2, RGS12, RHOU, RIMOC1, RNF123, RNF130, RNF180, RNF187, RNF213, RNF38, RUNX1T1, SAT1, SATB1, SDC1, SEL1L3, SEMA5B, SEMA6C, SERF1A, SESTD1, SIDT2, SIK2, SLC12A6, SLC22A23, SLC2A3, SLC2A4RG, SLC30A1, SLC35E4, SLCO2A1, SLFN5, SMAD6, SNX18, SOCS6, SOCS7, SORT1, SOX4, SPSB1, SPTAN1, STAP2, STING1, STK11, SYNM, SYNPO, TANC1, TANC2, TCEA3, TCEAL9, TCF7L2, TGFB1, TGM2, TIMP2, TMEM204, TMEM255B, TMEM63B, TMOD2, TMTC1, TNFAIP2, TNFRSF25, TNIP1, TOLLIP, TPP1, TSC2, TSPYL1, TTC28, TTC39A, TULP4, TUT7, UAP1L1, UBE2H, UBLCP1, UBR4, UBXN6, UNC119B, UPRT, UQCRB, USP51, VAT1, VGLL4, VPS13C, VWF, WDR45, WDR81, WDTC1, XPC, ZBTB46, ZBTB7B, ZCCHC14, ZFHX3, ZFYVE26, ZMIZ1, ZNF253, ZNF418, ZNF436, ZNF517, ZNF532, ZNF554, ZNF608, ZNF664, ZNF704, ZNF710, ZNF846

Column: mmc7.xlsx-DE_Lists-Unnamed_27
Genes (368): ABCE1, ABCF2, ACAP2, ACER3, ACTL6A, ACTR3, ADD3, AGA, AK2, ALDH1L2, ALDOC, ALG6, ANAPC5, ANGPT2, ANLN, APLN, APTX, ARHGAP24, ARL6IP6, ARSK, ASB9, ASL, ATAD2, ATG12, AUP1, AURKB, AZIN1, BLZF1, BMAL2, BUB3, BZW1, CALU, CAMK2G, CAP1, CARS2, CASP10, CASP7, CAV1, CBX3, CCDC14, CCT4, CCT5, CCT7, CCT8, CCZ1, CDC42, CDC45, CDC6, CDCA7, CDCA7L, CDK4, CEP78, CHEK1, CIAO1, CIAPIN1, CKAP2, CKS1B, CLCC1, CLIC4, CLINT1, CMSS1, COMMD3-BMI1, COPS6, COX15, CRY1, CSTF2, CTPS1, CUL1, CYB5D1, CYC1, CYCS, DBF4, DBI, DBR1, DCAF4, DCLRE1B, DDX18, DDX39A, DDX5, DDX52, DEPDC1, DEPDC1B, DHRS11, DHX15, DIAPH3, DIS3, DNAJA2, DNAJC10, DNMBP, DPM1, DRG1, EBNA1BP2, EBP, EHD4, EIF1AX, EIF2S1, EIF4A1, EIF4A3, EIF4E, EIF4G2, EIF5, EIF6, ELP3, EMC1, EMG1, ENO1, ENOSF1, EPRS1, ERLIN1, EXOSC10, EXOSC2, EXOSC7, FAM13B, FANCA, FANCG, FANCI, FAR1, FARSB, FBXO38, FDPS, FGFR1OP2, FIP1L1, FLYWCH2, FOXRED1, FRMD4A, GART, GEMIN6, GGA1, GLO1, GMPS, GNL3, GNPNAT1, GPN1, GPR75, GTF2H2, GTPBP2, HACD3, HAUS6, HAX1, HEATR1, HIGD1A, HMGN2, HNRNPC, HNRNPF, HOXC6, HPS3, HSPA4, HSPH1, HYCC1, IARS1, IDH3A, ILF2, IMPDH2, INSIG2, INTS13, INTS14, IPO5, IPO7, JPT1, KIN, KLHDC1, KNOP1, KNTC1, KPNA2, LDHA, LHX6, LIMA1, LOX, LSM7, LTV1, MAD2L1, MAN2A1, MANEA, MAPK6, MAT2A, MCAM, MCM10, MCM3, MCM6, MCM7, MCMBP, MELK, MERTK, MESD, METAP2, MFN1, MIS18BP1, MME, MRPL16, MRPL17, MRPS25, MRS2, MRTO4, MTHFD2, MTNAP1, MYCBP, NAA15, NAA20, NAA50, NANP, NARS1, NCAPG, NCAPH2, NCEH1, NDC80, NDEL1, NDUFS1, NEIL2, NHP2, NIFK, NIP7, NPM1, NUDCD1, NUF2, NUP155, NUP35, NUP98, ODC1, ORC2, OXNAD1, PAK1IP1, PAQR3, PARP4, PAXIP1, PBK, PCMT1, PFKP, PFN1, PGAM1, PGF, PGM2, PHF10, PHF5A, PHGDH, PIF1, PINX1, PKIG, PLAGL1, PLAU, PLAUR, PLIN3, PLSCR1, PMM2, PNMA2, PNPT1, POLE2, POLE3, POLG2, POLR1E, POLR1F, POLR2B, PPAT, PPIA, PPIH, PPP1CC, PRKAA1, PRKACB, PRKD3, PRKRIP1, PRMT1, PRMT5, PRPS1, PSMA4, PSMC1, PSMC3, PSMC3IP, PSMC6, PSMD10, PSME1, PTGES3, PUM2, RAD21, RAD23B, RAD54L, RAN, RANBP1, RANBP6, RASA2, RBM12, RBM18, RBMX, RBMXL1, REEP5, RFC2, RGPD6, RINT1, RPA3, RPL22L1, RPL36AL, RPP14, RPUSD4, RRM1, RSL1D1, RTN4, RUVBL2, SAAL1, SEH1L, SF3B1, SF3B5, SIPA1L3, SLFN11, SLIRP, SMAD1, SNRNP27, SNRPA1, SNRPB, SPDL1, SPRTN, SRI, SRM, SRP72, SRPRB, SRSF3, SRSF7, STIP1, SUCLG1, TARS1, TCEA1, TCP1, THADA, THAP7, TIMM21, TM7SF3, TMEM138, TNFRSF10D, TOE1, TPM3, TRA2B, TRAPPC4, TRAPPC8, TRMT61B, TSR1, TTC4, TTK, TTLL4, TUBA1A, TUBA1C, TUBB6, TUBD1, TXNDC11, U2SURP, UBA2, UBE2N, UEVLD, UMPS, UTP23, UTP4, UTP6, VDAC2, WDR33, WDR43, WDR46, WDR75, XPO1, XPO4, XPOT, YTHDC2, YWHAE, ZC3H15, ZCCHC17, ZMYM1, ZNF185, ZNF34, ZNF511, ZNF610, ZNF816-ZNF321P, ZRANB2, ZWILCH

Column: mmc7.xlsx-DE_Lists-Unnamed_29
Genes (1260): ABCA2, ABCA7, ABCA8, ABCC4, ABCC5, ABCG1, ABCG2, ABHD12, ABHD16A, ABR, ABTB1, ACAP3, ACE, ACKR3, ACP5, ADA2, ADAM19, ADAMTS1, ADAMTS4, ADCY4, ADD3, ADGRA2, ADGRG1, ADIRF, ADORA2A, ADPRH, ADRB2, AFAP1L1, AGAP3, AGO4, AGPAT2, AGPAT4, AGRN, AHCYL1, AHNAK2, AHRR, AIF1L, AKAP13, AKT3, ALAS1, ALDH2, ALDH4A1, ALDH9A1, ALPK1, ALPL, AMDHD2, AMMECR1, AMPD3, ANKDD1A, ANKRD12, ANKRD55, ANPEP, ANTXR2, AP1G2, AP1S2, AP2A2, AP2B1, AP2M1, APLNR, APLP2, APOL1, APOL3, APOL6, APOLD1, APP, AQP1, ARAP1, ARB2A, ARHGAP20, ARHGAP27, ARHGAP28, ARHGAP31, ARHGAP32, ARHGAP45, ARHGEF10L, ARHGEF17, ARHGEF2, ARHGEF3, ARHGEF7, ARID5A, ARL10, ARL15, ARL4A, ARL4C, ARLN, ARMCX1, ARMCX3, ARMCX5-GPRASP2, ARNT, ARPC1B, ARRB1, ARRDC3, ARSD, ASAH1, ASAP3, ASGR1, ATF6B, ATG13, ATOH8, ATP2B4, ATP8B1, ATP9A, ATXN1, ATXN3, AVPI1, B2M, B4GALT1, B4GALT3, BAALC, BACE1, BAHCC1, BAZ2B, BBS1, BBS4, BCAT1, BCL2L11, BCL2L13, BCL6B, BEX3, BFSP1, BHLHE40, BIN3, BMERB1, BMF, BMPER, BRI3, BRK1, BRWD1, BST2, BTG1, BTG2, C14orf132, C19orf25, C1QTNF6, C1RL, C1orf115, C1orf198, C1orf21, C1orf54, C2orf42, C6orf141, CABCOCO1, CACFD1, CALCOCO1, CALCRL, CALHM2, CALML4, CAMK2D, CAMKK1, CAMLG, CAPN1, CAPNS1, CARD10, CARD6, CARF, CASKIN2, CASTOR1, CAT, CBX2, CCDC149, CCDC68, CCDC69, CCDC88C, CCDC92, CCDC9B, CCL20, CCNG2, CCPG1, CD109, CD200, CD24, CD276, CD40, CD63, CD68, CD81, CD82, CD99, CDC42EP4, CDH5, CDK9, CDKN1C, CDON, CEACAM21, CEP68, CERT1, CES2, CFAP36, CFAP58, CFH, CFI, CFP, CHADL, CHFR, CHMP3, CHMP4B, CHST15, CIRBP, CLCN7, CLDN5, CLEC10A, CLEC3B, CLIP3, CLSTN3, CLU, CMKLR1, CMTM3, CNOT12, COG4, COL16A1, COL17A1, COL18A1, COL4A5, COL4A6, COL5A2, CPD, CPLANE2, CPNE5, CPNE8, CPQ, CPT1C, CRBN, CREBRF, CRHBP, CRIPTO, CRTC1, CSAD, CSF1, CSNK1E, CTHRC1, CTIF, CTNNBIP1, CTNND1, CTSB, CTSD, CTSF, CTSL, CTSO, CTTNBP2NL, CUEDC1, CUTA, CUX1, CXCL12, CXCL16, CXCL3, CXXC5, CYB561A3, CYB5D2, CYBA, CYBRD1, CYFIP2, CYLD, CYP1A1, CYP27A1, CYRIA, CYTH2, CYYR1, DAB2IP, DAGLA, DAPK1, DAZAP2, DBN1, DCAF6, DCHS1, DCP1B, DDAH2, DDIT4, DDIT4L, DDOST, DDR1, DDX17, DDX41, DEAF1, DECR1, DGKA, DGKZ, DGLUCY, DHRS1, DHRS3, DHRS7, DHX40, DIPK1B, DISC1, DISP2, DIXDC1, DKK2, DLG1, DNAH1, DNAJB5, DNMT3A, DOCK1, DOCK11, DOCK4, DPP4, DPY19L3, DPYSL3, DST, DSTYK, DUSP4, DUSP5, DYNC2H1, DYRK1B, ECM1, EDA, EDC3, EDEM2, EDNRB, EEF2, EEIG1, EFNA1, EFNB1, EFNB2, EGFR, EGLN2, EGR1, EGR3, EHD3, EIF3E, EIF3H, EIF4B, EIF4E3, ELF1, ELK3, ELK4, ELN, EMC10, EMCN, EML1, EML3, ENTPD1, EPAS1, EPB41L4B, EPHA4, EPHB4, EPHX1, ERBIN, ERGIC3, ERMAP, ESR2, ESYT2, ETFB, ETS1, ETS2, EVA1B, EXOC7, EXT2, F2RL2, F3, F8A2, F8A3, FAM171B, FAM174B, FAM219B, FAM3A, FAM78A, FAM89B, FAM8A1, FANK1, FAT1, FAT4, FBXL20, FBXL7, FBXO25, FCGRT, FCHO2, FCN3, FDXR, FES, FIBP, FKBP1A, FKBP8, FLCN, FLVCR2, FLYWCH1, FMNL3, FN1, FNBP1, FNDC4, FOXC1, FOXN3, FOXP1, FRMD4B, FRMD8, FRY, FSCN1, FTH1, FTL, FURIN, FUT4, GAA, GABARAP, GABARAPL1, GABBR1, GABRP, GALC, GALNS, GARRE1, GAS6, GASK1B, GATD3, GBP2, GBP4, GCC2, GDAP1, GFOD2, GGT5, GID8, GIGYF1, GIMAP6, GIPC2, GIT2, GJA4, GJA5, GLB1L, GLI3, GLMP, GLRX, GLUD2, GMPR, GNA14, GNAI1, GNAI2, GNAS, GNG10, GNPTG, GNS, GOLGB1, GP6, GPHRB, GPR143, GPR162, GPSM1, GRAMD1A, GRAMD1B, GRAMD2B, GRAMD4, GRB10, GRINA, GRN, GSE1, GSK3B, GSN, GSTM2, GSTM3, GSTO1, GSTT2B, GTF2I, GYG1, H3-3A, H3C13, H6PD, HACD4, HDAC5, HEBP2, HECA, HECTD2, HECTD3, HERC1, HERC6, HEY1, HHAT, HID1, HIF1AN, HIP1, HIPK3, HLA-A, HLA-B, HLA-C, HLA-E, HLA-F, HLX, HMBOX1, HMGCL, HMOX1, HOOK2, HPS1, HS1BP3, HS3ST1, HSD17B11, HSD17B14, HSPA12B, HSPA2, HSPB1, HSPG2, HTATIP2, HTRA1, HTRA3, ICA1, ICAM1, ID1, ID2, IFI16, IFI27, IFI44L, IFIH1, IFT70A, IGF1R, IGF2, IGF2R, IGFBP4, IGSF8, IKBKB, IKBKE, IL16, IL17RD, IL18R1, IL1R1, IL32, IL33, IL3RA, IL6ST, INF2, ING4, INPP4A, INPP4B, INSR, IQSEC2, IRAG1, IRAK2, IRF6, IRF7, ISG20, ITGA2, ITGA5, ITGB4, ITM2B, ITPKB, ITPRID2, ITPRIP, JAG1, JAG2, JAM3, JMJD7-PLA2G4B, JMY, JPH3, JUNB, JUP, KALRN, KANK3, KANSL1, KAT7, KBTBD11, KCNC4, KCNN3, KCTD18, KDM3A, KDM5B, KDM6B, KDM7A, KDR, KIAA0930, KIAA1671, KIF26A, KIF3B, KIF3C, KLF10, KLF11, KLF13, KLF2, KLF3, KLF4, KLF9, KLHL24, KLHL3, KLHL5, KMT2A, KMT5B, KRABD4, KRT8, KYNU, LAMA5, LAMB3, LAMC2, LAMP1, LAMTOR1, LAMTOR2, LAPTM4B, LAPTM5, LCA5, LDB1, LDB2, LDLRAD3, LDLRAD4, LFNG, LGALS8, LGALS9, LHFPL2, LIMCH1, LIMD2, LIMS1, LIMS2, LIPA, LIPG, LMBR1, LMBR1L, LMBRD1, LMO2, LMO4, LONRF3, LOXL1, LPAR6, LPGAT1, LPP, LRP1, LRP5, LRRC1, LRRC2, LRRC32, LRRC4, LRRC75A, LRRC8A, LTA4H, LTBP1, LTBP3, LXN, LYN, LYPLA2, LYST, LYVE1, LZTS2, MACF1, MAF1, MAGED4, MAGEE1, MAML3, MAN1A1, MAN1B1, MAN2B2, MAP1S, MAP2, MAP3K11, MAPK13, MARCKSL1, MARK4, MATN2, MBNL1, MCRIP1, MDFI, MDK, MEAK7, MECOM, MECP2, MEDAG, MEF2A, MEF2C, MEGF6, MEIS2, MET, METTL9, MEX3A, MFSD1, MFSD6, MGAT1, MGMT, MGP, MIA3, MIDN, MIMS2, MINDY1, MINK1, MKNK2, MKRN1, MMP11, MMP14, MMP15, MMP2, MMRN2, MN1, MOB2, MOSPD3, MRAS, MRC2, MROH1, MRPS18A, MTARC1, MTMR14, MTSS1, MTURN, MVB12A, MXD4, MXI1, MYCT1, MYL6B, MYLK, MYO18A, MYO1D, MYO1E, MYO7A, MYRIP, MYZAP, N4BP2L1, NACA, NACAD, NAGLU, NALF1, NARF, NBR1, NDRG1, NDRG4, NDST1, NEDD9, NEFM, NFATC1, NFATC4, NFKB2, NFKBIA, NFKBIZ, NHERF2, NID2, NINJ1, NINL, NISCH, NLGN4Y, NLRP1, NOL3, NOP53, NOS3, NOTCH1, NOVA2, NPR1, NQO1, NR1H3, NR2F2, NR3C1, NR4A1, NRCAM, NRP2, NRROS, NSG1, NSMF, NTAN1, NUCB1, NUDT9, NYNRIN, OAS2, OAZ2, OBSL1, OLFML2B, OPTN, OS9, OSBPL5, OTUD1, PALM, PAPLN, PAPSS1, PARP14, PARP15, PBX1, PBX2, PBXIP1, PCDH1, PCDH12, PCDHAC2, PCDHB14, PCDHB2, PCDHGA11, PCDHGA4, PCDHGB5, PCDHGB7, PCMTD1, PCMTD2, PCNX3, PDCD4, PDCL, PDE2A, PDE6D, PDE8A, PDGFD, PDK4, PDLIM1, PECAM1, PELI2, PEPD, PEX2, PFKL, PGAP6, PGGHG, PGLS, PGM2L1, PHETA1, PHF20, PHF21A, PHF23, PHLDB1, PI16, PIEZO2, PIGT, PIK3C2B, PIK3IP1, PIK3R1, PIK3R3, PIM3, PKHD1L1, PKIB, PLA2G4C, PLAAT3, PLAC8, PLCD1, PLCG1, PLCG2, PLCL1, PLCL2, PLD2, PLEKHA8, PLEKHG1, PLEKHG2, PLEKHG5, PLEKHM3, PLEKHO1, PLEKHO2, PLIN2, PLLP, PLPP1, PLPP3, PLSCR3, PLTP, PLVAP, PLXNA3, PLXNB1, PLXNB2, PLXND1, PML, PNPLA2, PNPLA6, PNPO, PNRC1, PODXL, POLL, PORCN, POSTN, PPM1L, PPP1R12C, PPP2R1A, PRCP, PRDM1, PRDM11, PRICKLE2, PROS1, PRXL2A, PSAP, PTCHD4, PTGIS, PTGR1, PTGS2, PTP4A3, PTPN12, PTPN2, PTPRA, PTPRG, PTPRM, PTPRS, PTRH1, QPCT, R3HDM4, RAB13, RAB15, RAB29, RAB30, RAB31, RAB3D, RAB43, RAB4A, RABGAP1, RACK1, RAET1E, RALGAPA2, RAMP2, RANBP10, RAP1A, RAP2B, RAPGEF4, RAPH1, RARG, RASA4, RASGRP3, RASIP1, RASSF4, RB1CC1, RBFOX2, RBM14-RBM4, RBM24, RCBTB1, RCBTB2, RDX, RECQL5, RENBP, RESF1, RETREG2, RFNG, RFTN2, RGL1, RGL2, RGS12, RHOA, RHOJ, RHPN1, RILPL2, RIMOC1, RIN2, RIT1, RNASE1, RNF103, RNF122, RNF125, RNF130, RNF144A, RNF170, RNF222, RNF38, RNF44, RO60, ROBO3, RPL12, RPP25, RPS13, RPS15A, RPS2, RPS21, RPS6KA2, RPS8, RRAGA, RRAGC, RSF1, RTKN, RUFY3, RUNX1T1, RXRA, SAMD4B, SAMD9, SARM1, SASH1, SAT2, SATB1, SCARA3, SCARB2, SCARF1, SCD5, SCP2, SCUBE1, SCUBE3, SDC3, SDCBP, SEC14L2, SEL1L3, SELE, SEMA3G, SEMA4B, SEMA4C, SEMA6A, SEMA7A, SEPTIN9, SERF1A, SERPINB6, SERPINB9, SESN3, SETDB2, SFR1, SFXN3, SH2D3C, SH3BGRL, SH3PXD2A, SH3TC1, SH3TC2, SHANK3, SHISA2, SIDT2, SIK2, SIN3B, SIRPA, SLC12A2, SLC12A6, SLC12A7, SLC12A9, SLC16A13, SLC17A5, SLC18B1, SLC22A23, SLC25A6, SLC27A1, SLC27A3, SLC29A4, SLC2A3, SLC2A6, SLC30A1, SLC35H1, SLC37A1, SLC37A2, SLC38A12, SLC39A10, SLC39A11, SLC40A1, SLC41A3, SLC43A2, SLC44A1, SLC48A1, SLC6A6, SLC6A8, SLCO2A1, SLFN5, SMAD6, SMAD7, SMARCE1, SMOX, SMPD2, SNAI1, SNCG, SNED1, SNN, SNX29, SNX33, SNX9, SOCS3, SOCS6, SOD2, SORT1, SOX13, SOX17, SOX4, SOX7, SPAG9, SPARC, SPATA7, SPINK5, SPNS1, SPRY4, SPSB1, SPTBN1, SQSTM1, SRP14, SSBP2, SSBP3, SSH1, SSH2, ST13, ST6GAL1, ST6GALNAC1, ST6GALNAC3, ST6GALNAC6, STAB1, STAP2, STARD8, STARD9, STAT5A, STAT6, STC1, STING1, STK10, STK17B, STK38L, STN1, STOM, STON1-GTF2A1L, STX3, STXBP3, SULT1C4, SUPT3H, SYBU, SYNE1, SYNGAP1, SYNJ1, SYNPO2, SYT11, SYT7, TAMALIN, TANC2, TAOK2, TAP1, TBC1D15, TBC1D20, TBC1D8, TCEAL1, TCEAL9, TCF25, TCF4, TCF7L1, TCN2, TCP11L2, TEAD2, TEK, TEP1, TES, TET3, TEX264, TFEB, TGFBR3, TGM2, THNSL1, TICAM1, TIE1, TIMP2, TIPE3, TKFC, TLR10, TMCC3, TMEFF1, TMEM100, TMEM117, TMEM123, TMEM127, TMEM132A, TMEM140, TMEM150A, TMEM150C, TMEM192, TMEM204, TMEM255B, TMEM273, TMEM37, TMEM38A, TMEM63B, TMEM86A, TMLHE, TMOD1, TMOD2, TMTC4, TNFAIP1, TNFAIP2, TNFAIP3, TNFRSF10A, TNFRSF14, TNFRSF19, TNIP1, TNKS, TNS1, TOLLIP, TOM1, TP53, TP53I13, TP53I3, TP53INP1, TPP1, TPRG1L, TRAF3IP2, TRAF4, TRAF6, TRAK1, TRAM1L1, TRANK1, TRAPPC5, TRAPPC9, TRIB2, TRIM2, TRIM47, TRIM66, TRNAU1AP, TRPM4, TSC2, TSC22D1, TSC22D3, TSC22D4, TSKU, TSPAN11, TSPAN13, TSPAN17, TSPAN18, TSPAN31, TSPAN7, TSPAN9, TTC28, TTC39A, TTL, TTLL1, TULP4, TUT1, TXNIP, UBE2E2, UBL7, UBLCP1, UBR4, UBXN1, UBXN6, UCP2, UNC119B, UNC5B, UNC93B1, USP31, USP32, UTRN, VAT1, VAV2, VCAM1, VGLL4, VPS13C, VPS16, VPS41, VPS8, VTI1A, VWA5A, VWCE, WASL, WBP1L, WDR20, WDR26, WDR27, WDR45, WDR81, WDTC1, WNK1, WNT9A, WWTR1, XAF1, XPC, XPR1, YTHDF2, ZBTB1, ZBTB12, ZBTB44, ZC3H12C, ZC3HAV1, ZCCHC14, ZCCHC24, ZDHHC1, ZDHHC3, ZFAND3, ZFAND5, ZFHX3, ZFP2, ZFP36L2, ZFP90, ZFYVE1, ZKSCAN1, ZKSCAN8, ZMAT1, ZMIZ1, ZNF117, ZNF18, ZNF189, ZNF222, ZNF274, ZNF286A, ZNF302, ZNF32, ZNF33B, ZNF429, ZNF436, ZNF467, ZNF48, ZNF496, ZNF514, ZNF521, ZNF527, ZNF532, ZNF564, ZNF571, ZNF577, ZNF581, ZNF606, ZNF618, ZNF624, ZNF627, ZNF664, ZNF671, ZNF747, ZNF792, ZNFX1, ZSCAN30, ZSWIM3, ZSWIM4, ZSWIM7, ZSWIM8
